Source: Rummagene, which extracts columns of genes from supplementary tables. Genes are given as human symbols even where the study used another organism, and not in the table's order.

Genes (13): ACVRL1, BMPR2, EIF2AK4, ENG, GDF2, KCNA5, KCNK3, NOTCH1, NOTCH3, SMAD4, SOX17, TBX4, TOPBP1
Column: fped-11-1050706.nxml--Mutation_type
Caption: pathogenic mutations. BMPR2 mutation was the most common pathogenic mutation, seen in 6 children (**Table 2**)  Identified mutationsBMPR2EIF2AK4ACVRL1ENGGDF2NOTCH1NOTCH3KCNA5KCNK3SMAD4TBX4SOX17TOPBP1

Paper: PMC10090688
